Source: Rummagene, which extracts columns of genes from supplementary tables. Genes are given as human symbols even where the study used another organism, and not in the table's order.

Genes (6): GAPDH, MPZ, NOXA1, PMP22, ROMO1, SOX10
Column: 41419_2021_4099_MOESM15_ESM.docx-0-Antigen
Caption: Laboratories, Inc., Hercules, CA, USA. Information of the antibodies is listed in Supplementary Table **3**  Supplementary Table 3

Genes (24): ACTB, DLX5, ETS1, GAPDH, HOXB4, HOXB8, HOXC4, HOXC5, HOXC6, HOXC8, HOXC9, HOXD12, HOXD13, MSX1, MSX2, PAX6, S100B, SNAI1, SOX10, SOX2, SOX9, TFAP2A, TUBB3, TWIST1
Column: 41419_2021_4099_MOESM14_ESM.docx-0-Gene
Caption: Fisher Scientific. The relative quantification of gene expression was carried out according to the **2**  Supplementary Table 2

Paper: PMC8397771
